Source: Rummagene, which extracts columns of genes from supplementary tables. Genes are given as human symbols even where the study used another organism, and not in the table's order.

Genes (5): RPS15, RPS16, RPS17, RPS18, RPS19
Column: ct5c00591_si_001.pdf-8-S14

Paper: PMC12529906
